Source: Rummagene, which extracts columns of genes from supplementary tables. Genes are given as human symbols even where the study used another organism, and not in the table's order.

Genes (21): ABHD5 B2M CCL2 CD163 CD68 EBF3 FBXO31 GUSB HK2 HOXC9 LIPE MPZL2 MRC1 PNPLA2 RPLP0 SERPINE1 SHOX2 SLC2A1 TMEM26 TNFRSF9 YWHAZ
Column: JCSM-13-1329-s001.docx-0-Target
Caption: for a detailed description of the analysis and list of primers (Supporting Information, Table **S1**)  Data S1. Supporting information  Click here for additional data file

Paper: PMC8978002
